Paper: PMC11954311
Gene lists read by software from the paper's tables and supplementary files (Rummagene). Names were converted to human gene symbols, whatever the organism studied; row order is not kept.

Column: 13048_2025_1589_MOESM2_ESM.xlsx-TableS2-Table_S2_Exosome-related_genes_collected_from_previous_studies
Genes (146): USF1, CDC23, FZD5, KISS1R, GTF2I, FAM162A, NCKAP1, AP2S1, HRNR, HSPA1A, CCT4, ADH1A, CTSB, CSTB, YWHAQ, MTDH, MRPL4, DTX3L, CYP11A1, CD81, POSTN, PIK3R5, BLZF1, CYP19A1, DCT, RPL26L1, IVL, PKN2, FTL, FGFR2, TLR5, PSMC5, POU4F1, GSTP1, GATA4, ABCB1, MRPL21, RDX, PDCD6IP, HEXA, LDHA, CYC1, SYT7, ITGB7, CTNNB1, HOXC6, GPBAR1, BARD1, DUSP1, EIF3C, SF3A2, TRPC5, TYR, ARF6, CD47, NOC2L, BIRC5, RAB27B, EPCAM, NANOG, ITGB1, RAB27A, YWHAG, CLTC, RPS10, CD63, DICER1, SDHA, CACNB2, SNRPA1, RAB13, IGF1R, CDC42, PKM, RANBP1, FGFR3, ENPP1, PIGR, FLOT1, CASP7, FTH1, PLCB4, ELK1, TSG101, ABCB11, UCHL1, DOK1, TSC2, FIBP, HTR7, S1PR2, NEUROD1, PRPF3, CHEK2, ADCYAP1, HDC, ACTB, TRIOBP, ADRA1B, CCKBR, CFL1, CD24, DOK7, CXCL13, MEF2A, ABCC9, PSMD2, SF3B4, RPL28, ANAPC1, GNA13, KRT14, STAT3, ABCB5, ADAM10, CASC3, SFN, HLA-DQA1, EEF1A1, RIPK1, RBM10, RHO, FRS2, TAC1, DMRT1, PIKFYVE, POLR2K, IL1RAP, BID, ERBB2, TGFBR1, CTTN, BDKRB2, CUL4A, CP, CD9, EGFR, ALDH9A1, MRPS30, TPP2, UNC13D, MRPL15, STK11, CD82, ITGA1, FGF9

Column: 13048_2025_1589_MOESM2_ESM.xlsx-TableS4-TableS4_The_results_of_univariable_COX_regression_analysis
Genes (41): FTH1, TNFAIP2, CSTB, PSME1, SOD2, CHCHD10, PIM3, PLAUR, RAB9A, LYN, CTSD, FBXO32, CD74, JAK1, TMSB4X, SFN, S100A6, B2M, TM4SF1, SH3BGRL3, S100A11, RIPK2, S100A16, MUC1, LRP10, SDF2L1, KLK7, UCP2, CTSL, TMOD1, SLPI, SAT1, NFKBIA, KLK10, TMEM50A, FTL, LGALS3BP, SERPINB1, UPP1, RELB, GRN
